Paper: PMC8298468
Source: Rummagene, which extracts columns of genes from supplementary tables. Genes are given as human symbols even where the study used another organism, and not in the table's order.

Column: 41419_2021_3981_MOESM9_ESM.docx-0-Gene
Caption: SYBR Premix Ex Taq and suitable primers (the primer sequences were detailed in Table **S2**)  Table S2
Genes (22): NCAPG PDIA3 AKT2 PSMC2 GANAB IGF1R RHOBTB1 ITPR1 ACTN4 ABCC4 LMNA CBX5 TMPO CCND1 PPP3CA GAPDH BRCA1 PLCB3 PTPN11 PIK3C2B RAD21 ASXL1
